Paper: PMC6923932
Source: Rummagene, which extracts columns of genes from supplementary tables. Genes are given as human symbols even where the study used another organism, and not in the table's order.

Column: 12872_2019_Article_1294.nxml--Comparison_Control_vs_calcified_valves
Caption: represents an indirect interaction. The full names of the molecules are given in Table **3**  Full annotation of genes illustrated in Fig. 4AktALPK1ANXA2APCSARMC5C20orf194C9Ck2DCLK2DDX59DMRTA1ERKG2E3GRK7HSP90HSP90AA1HSP90AB1IL6INSRRKCTD8LGALS1MAP 3 K15MYLK4MYO3BP38 MAPKPDIA3PSKH1RPS6KL1STK32BTAGLNTNFTSSK2ZBED4ZNF215
Genes (6): ANXA2, APCS, C9, LGALS1, PDIA3, TAGLN

Column: 12872_2019_Article_1294.nxml--Symbol
Genes (28): ALPK1, ANXA2, APCS, ARMC5, C9, DCLK2, DDX59, DMRTA1, DNAAF9, G2E3, GRK7, HSP90AA1, HSP90AB1, IL6, INSRR, KCTD8, LGALS1, MYLK4, MYO3B, PDIA3, PSKH1, RPS6KL1, STK32B, TAGLN, TNF, TSSK2, ZBED4, ZNF215
